Gene lists read by software from the paper's tables and supplementary files (Rummagene). Names were converted to human gene symbols, whatever the organism studied; row order is not kept.

Genes (5): PCLAF, CEP85, CDC20, CIT, CLTB
Column: ADVS-12-e08613-s001.docx-3-Primer_names

Paper: PMC12622436
